Paper: PMC12435851
Source: Rummagene, which extracts columns of genes from supplementary tables. Genes are given as human symbols even where the study used another organism, and not in the table's order.

Column: jci-135-188801-s178.xlsx-Figure_4A-Unnamed_0
Genes (1703): LIPE, RP1L1, PNRC1, ESRP2, INAVA, TMEM143, MORF4L2, ANKRD44, RDH13, BRWD1, CD14, PPFIBP1, GPER1, ESAM, SCARF2, FAM78B, CREB5, STC1, MIEN1, ZNF774, PDK1, ASPNAT, EPHA7, RAB31, STON1-GTF2A1L, RB1CC1, NAPA, PDE5A, TSKU, CYP2S1, TCAF2, COXFA4L3, CYSTM1, ICAM5, F8, COL6A3, GLUL, CYP24A1, CCNG2, CALHM3, DCLK1, ZNF467, AKAP6, SLC48A1, CHORDC1, CREBRF, MRPL27, ZFP36, PDLIM3, APRT, ZNF837, DIXDC1, KDM5A, C3orf70, DAPK1, S1PR5, RNF139, MYO7B, EPAS1, MALT1, SKIL, FMNL2, GALNT5, CYP2J2, DIAPH2, CISD3, FAAP100, CPM, ZNF697, ALKBH8, HDAC11, HDAC7, D2HGDH, ADAM19, PDGFB, TMTC1, SAMTOR, FBL, KRT17, SYNJ2, MMP2, CRIM1, PELI2, PKP2, BHLHE40, DSP, PLPP4, ARL8B, C4BPB, FHOD3, KCNQ3, NANOS1, MYO5C, SYCE1L, NLGN3, KCNMB4, SLCO3A1, KAZN, SHROOM3, SYNGR2, ENO2, MSX2, TLCD5, KRAS, MLXIPL, ARL6, FOXF2, PCID2, NUTM2A, DKK1, ANKFN1, OSGIN1, ATP6V0E2, RHOD, CDS1, CLIC6, HMGA2, TNS1, GLB1L2, MATN2, B9D2, SLC2A3, RAMP1, TMEM229B, TSPYL5, PLLP, NET1, HMCN1, TLR4, ITPK1, UPK3B, GOLGA7B, SIPA1L1, RADX, C21orf91, DNAJC7, TMEM25, APLN, TCP11L2, ATXN1, AXIN2, ABLIM2, SLC1A3, DCAKD, AK4, ADAMTSL3, PLCG2, DDR1, OGFOD2, HVCN1, OTUD1, PCMTD1, CD22, CLHC1, FAM24B, TGFBR1, TMC7, FOXP4, CPS1, FHDC1, ST6GALNAC3, KBTBD11, RPUSD4, USP18, MYCT1, SLC30A1, PTGFR, HLA-F, SMPD3, ACAT1, B3GNT9, ZFP69B, TNC, TRIM9, SEMA4D, PCDHA12, ADAM12, NAGLU, PARD6A, GAS6, SEMA4C, TBKBP1, PLXDC2, PTDSS1, WDR18, IGSF3, FYB1, ZC3H12A, PFKFB4, HES4, GDPD5, NAPRT, FADS3, CXXC5, RAB15, ALPP, ADAMTS1, ITGB3, FBRSL1, ZNF577, ANO2, FLNC, PSMD8, H4C2, FAM117B, HCAR1, CD96, FAM149B1, CA12, ENG, PPP2R2C, ADGRG6, GPR68, TBX1, LRRC20, DHRS3, VSIG10L, TRIM14, BAG2, PXK, ACADS, TGFBR3L, ZNF860, MMP15, PAPPA, CIITA, COLGALT2, ENPP1, ZNF649, ARMH4, RAB37, PROX1, EPM2AIP1, TXNIP, POLE4, PRMT1, HES6, LY75, GIT1, S100A5, ICOSLG, KDM5B, EFCAB14, RIPK4, TLE3, GBP4, CNTN5, ABCA1, ZNF585B, ITGB4, CA9, IL18, IPMK, UTP14A, ARHGAP28, COMTD1, EIF4E3, CRYBG3, BEND4, NUTF2, ZNF792, NFATC2, CRADD, MYO1E, PRKCH, DOK1, FAM241B, PLBD1, PTS, TLCD1, SHISA3, ZNF41, PAN2, MYO1F, VGLL3, AGPAT2, EDN1, FIBCD1, STRADA, HIVEP3, IGFBP7, NUP93, SMARCD2, LRRC15, KLF17, POPDC3, KLF10, FAM120C, OTUB2, PCDH10, TMEM117, SLC25A36, ZNF528, C2orf72, LHX6, FBXL13, PCDHB10, AKR1B1, PRPF40B, C1QTNF6, PPIE, WNK4, CFAP20, PLD5, GPR19, STMN3, JMY, ZNF425, FGFR4, RGS17, RECQL, EEF1A2, EMC10, SLC16A2, ULBP1, PCDHAC2, PDE2A, IGF2BP3, RICTOR, FKBP5, BUD13, ODC1, PHLPP1, MFAP2, TGFB3, GYG2, RALGAPA1, FAM117A, COG8, EMP3, CACNG7, CFAP58, TMC5, NFATC1, NCOA3, LAPTM4B, XK, BMP2, ACYP1, SMG9, PPFIA4, H3C3, ZNF418, H2BC5, PPP2R1B, CCN2, SPR, PRTG, HS6ST3, NDRG4, APLP1, COL8A1, DLK2, TIMP4, CALM3, MYOM2, PYCARD, ASNS, ELAC1, KHDC1, FAM171A2, MRNIP, SPIRE2, CENATAC, SECTM1, ESPL1, RPS6KA6, SH3PXD2B, CRISPLD1, IL1A, PLAC1, PRR16, TMEM200B, PSMC5, SPA17, SACK1H, APOL6, STT3A, ZFPM1, PSMG4, RAB38, POLR2C, NUTM2D, SRPX, TGFB1, CCN1, LRP6, ATRNL1, CSGALNACT1, CXCL2, RC3H2, CSF1R, ABI3BP, WTIP, ADGRF5, SHH, CORO2B, TRIP13, EPSTI1, STAG2, MSANTD2, TRIM6-TRIM34, GOT2, FAS, KDR, CEMIP2, C2CD2L, CERKL, GSTA4, ABCA3, H1-2, TACO1, CDK20, SEL1L3, CSF3, S100A2, CXCL8, SNRNP35, CNTN1, PDLIM2, PIAS2, EID2, F3, TSLIG3C, GPC1, BMAL1, KIAA1549, SEZ6L2, ZCCHC18, SEMA3F, TLR5, CKB, POLR1G, ETV4, DUSP1, TOMM40, PGF, CHRNB1, COL6A2, IL1R1, TNFSF15, CNTNAP1, CALB2, NUDT16L1, KLF15, CASZ1, TRIM22, KLHDC1, WASF3, SCG2, SPDEF, TFAP2C, TUBB2A, ZNF512B, HES2, ZNF675, NDUFA3, ZNF391, NR4A1, NEO1, EFEMP1, C6orf132, BCAT2, TXK, TAF15, TSC22D2, SVIP, EMB, KHK, ZBTB42, ST6GALNAC5, TMEM129, MEST, HECTD2, SH2D5, HOXB3, ARSJ, SYPL2, ATF5, BIN1, SCUBE3, IFT27, PCLO, FMR1, PTGES3L, CENPT, ARHGAP30, ARHGAP45, PHETA2, NUDT14, CEACAM1, RIPOR1, COL6A1, RSKR, TMEM216, GCNT2, H2BC12, RAPGEFL1, NMNAT2, ZNF521, PALM2AKAP2, INS-IGF2, CCL28, LOXL1, NINJ2, ABCD1, PMEPA1, PTPN22, AR, SCN9A, KCNH1, PCDHB13, PLXNB1, SPSB2, YPEL1, RNASET2, KLF7, MRAS, GPR153, SHCBP1, KCNAB3, IQSEC1, ZNF654, IER3IP1, C1R, PSKH1, MRPL45, TPK1, IGFBP1, H2AC6, FAT4, NUMBL, PIGS, CLN5, RELN, CMTM4, TIMP3, SEMA3B, LPCAT4, GDF1, DPAGT1, RNF112, EPN1, FSTL3, WNT10B, SLC16A13, LRRC61, FST, VDR, TFF2, PHF6, LMO7, MIMS1, PARP15, SMOX, DMAC2, EMP1, BRCC3, MIDEAS, FNDC3B, ADGRG1, MB, TYW2, UNC13A, GABARAPL1, DGAT2, ATP5MG, FMO4, CUL4B, PPP1R15A, EPHA6, SPAG4, SNED1, CYP27C1, LGR6, MATCAP2, TRIB1, VSTM1, TCF7L1, RILPL1, PLCH2, SACK1A, GABPA, OAF, SHANK3, NR1D1, FGD4, PDF, RUVBL2, PPM1E, NXPH4, CD74, TAB3, SH2B3, SCARA3, TRIB3, CD177, TSPAN13, APOOL, ATP5MC1, P2RY6, WNK1, RAP2C, PTGFRN, MAP1LC3A, C18orf32, SELENBP1, TMEM167A, DZIP1L, PHACTR1, CLDN1, TMEM97, XIAP, PDE3B, PRSS3, TRANK1, ZSWIM4, RBPMS2, LRP1, ZCWPW2, COL16A1, ETV1, EIF2B1, PALM, PDK4, AMPD3, FAM13C, TDRP, PLTP, CREBL2, PTX3, ABCG2, DNPH1, C11orf68, KLF5, FLVCR2, SEMA3E, CORO2A, NUP210, RYBP, PRICKLE2, TFEB, FAM174B, NSMCE2, NRXN3, DCPS, CLEC2B, ACSL4, FEZF1, HYLS1, PARP11, ALS2CL, ALDH7A1, PHLDB1, RGS7, HSPA12A, SYNPO, ZNF559-ZNF177, MAPT, PICK1, FDX1, TGFA, LAMA4, GMDS, ADD2, AIM2, EMP2, CFAP20DC, PLEKHA7, ATP7A, ACAD8, MARCHF1, SLC25A21, FLG, ENDOG, GALNT16, PDE11A, TNFRSF11A, SHISA2, ZNF516, PLA2G15, RMDN2, CDH11, NOL3, LHFPL2, HMBS, KIF9, HMGB3, DUSP14, RDX, FRK, SARM1, RLIM, TMEM45A, KCNK6, EGLN3, BACH1, TMC8, TNFAIP1, CAMKK1, BRWD3, GABBR1, TNFAIP3, PRSS23, MOB3B, MXRA8, CISH, ZNF75D, TSPOAP1, ZNF354A, IFI44, SYP, TRIM7, PCSK9, TRIM59, MACROD1, SIDT2, NGFR, LAMA3, MPZL2, SOX6, ZNF92, KDM3A, SOS2, MAGEA12, MVD, REL, IQSEC2, TMEM38A, TBC1D4, GATA2, ARHGAP5, MTCL1, ALDH3A1, PAFAH1B3, MYH10, UCN2, CCNB3, CCDC191, SELENON, TSEN34, PTGS2, CAVIN2, IRF7, SYNC, ZNF580, FPR1, REEP1, AAMDC, BGLAP, LAMA2, BCAR3, SPRY4, DMTN, PLSCR4, BCL7A, SC5D, DOCK2, SPTB, PCBD1, PIK3C2B, AK5, AS3MT, SPOCK1, BRSK1, ADGRL3, CYTH4, MAN1C1, PIEZO1, FOXQ1, SLK, PHLDB3, CD320, EFR3B, HTR2C, PSMC3IP, NAAA, CDA, PGM2, TMEM131, APOBEC3G, HMSD, CHD6, LRRC34, LRRC8C, CLEC2D, PCSK5, SEMA4G, KRT81, SPRED1, CERS1, KHDRBS3, TSPO, ISM1, NEXN, CCDC3, CD58, QTGAL, SLC37A1, EDNRA, RSAD2, GRPR, TOX, TRAF4, THBS2, CRHR1, PCDHA6, PGK1, SMAD2, LONRF2, GSTM2, SLC38A6, MYO15B, NREP, PSD4, MAGEC1, IGF2, DAPK2, ULK2, STC2, GXYLT2, ASRGL1, STAT5A, TMEM218, HERPUD1, NOX5, ATF7IP, SAE1, PTGR1, SIMC1, PCDHA13, STAC, COL4A5, MAP3K15, CD55, ZFHX2, FSTL4, TBXA2R, ANKEF1, RBM41, MFGE8, QPCTL, SRGAP3, C16orf95, IRAK2, CCND2, PIK3R3, HSPG2, ANO1, PLEKHG4, ZNF713, TESK2, MAMDC2, WWOX, UQCC3, XAF1, CYS1, ZDBF2, BTBD8, PRDM1, BMP8B, CCDC8, NRCAM, APOBEC3F, FGF5, CITED2, NRGN, QDPR, NT5C3B, LHX9, MPG, DHRS11, ASAP1, SYT11, DDX60, WNT5A, SERPINB7, FAM167A, KLF9, KCNC4, GPLD1, FBLIM1, PCDH20, SH2D2A, GAB3, TFAP2E, SMARCD3, SKA1, ARNT2, ASIC1, TNFRSF1A, SEMA6C, BAIAP3, GUCY1B1, EPB41L5, IFI44L, LRATD2, TCF4, NR3C2, USP44, NSUN7, CSPG5, LDOC1, IGFBP3, CLMN, SLC25A4, OBSCN, ATP1A3, MPP7, PPP2R1A, ZSWIM5, ST3GAL4, FGF11, SLC35F2, FTL, PFN2, GAB2, PTK2B, THEM4, GMPR, GPRASP3, REXO2, ZNF518A, UBR2, BICRA, TP53I13, ANGPTL4, HKDC1, IFT46, COBLL1, HINFP, CDH18, ASS1, CELF6, C12orf76, CXXC4, PKDCC, PLEKHG5, KYNU, SPNS2, TMEM126A, SMCO4, SCPEP1, NPDC1, LRRN1, H2AX, C12orf75, CDC42BPG, DAB2IP, MAP3K1, FERMT1, DHRS13, MFNG, SLC9D1, GGT7, ARHGAP27, VPS26B, RARB, ZNFX1, HOXD1, EGR1, SCIN, TEAD2, HSPA1A, NRARP, CDK2AP1, DAAM2, VWA1, TRPS1, LTBP1, FNDC4, GSAP, RORA, TAPBPL, SLX4IP, NDRG1, AOX1, MAGI2, PLAT, SERPINE2, MED21, ROBO1, MTMR2, LIMD2, ARVCF, NRG2, AIF1L, F8A2, PHLDB2, TGFBR3, ZNF598, PTPRR, NECTIN2, ADGRA2, FAM78A, CSPG4, CRIP2, CTSW, PCDHA11, PLEKHA4, MAPRE3, TTC9, DOHH, ZNF804A, LIPH, BCAS4, FGFBP3, LYST, RNF180, THRB, NIM1K, CWC15, KISS1, PTPRE, TESMIN, S100A4, TMEM140, MLX, FAM149A, AKTIP, RAP1GAP2, TXNDC5, CNTNAP3B, CCDC61, CPT1B, ZNF177, CCR1, CLGN, CMTR2, MYH15, FRAS1, TNFRSF1B, KIF17, CRABP2, EHF, ZNF557, MNMIP1, MANSC1, GPR180, PYROXD1, TJP2, MAMLD1, AP1M2, C11orf91, TNFRSF19, C6orf141, PDLIM5, AQP1, SCARB1, UNC119, PNMA8A, INHBA, ISYNA1, GCM1, CSF2, TNFSF9, B4GALT5, PDGFD, CCRL2, SLC5A3, EFHD1, ID4, CATSPERT, CTU1, NOTCH3, LRP4, VSIR, HIPK2, SETBP1, ADAMTS6, XDH, B3GAT3, POGLUT3, ZCWPW1, RHOB, KRT8, G2E3, BACH2, VGLL4, ADAMTSL4, POU6F1, SLFN13, CDH4, MECP2, CDK5R2, ARHGEF5, ITPR1, CYBB, EGLN2, ADRA1B, PXYLP1, CAPN5, MGLL, ZNF185, LRRC23, S100A3, LLGL2, PLA2G4C, ROBO2, ZFPM2, RNF43, IKZF2, AGAP2, ARHGAP23, LPAR1, SLC26A2, SELPLG, FKRP, PDCD1LG2, SLC26A4, COL1A1, CXCR4, ATP9A, TMC6, MISP, MYO1D, DAW1, PBX1, ALMS1, WASHC5, CFAP251, TSPAN33, SERINC2, EML6, APC2, SMAD9, ZNF114, FOXP2, RMDN1, STX1A, SOD3, NXT2, CXCL1, TEF, KANK1, SLC7A6OS, PADI1, FBLN1, FSCN2, DRC4, C1S, CACNA2D4, STX11, IFNAR1, TBC1D8B, RAB3IL1, ZNF572, EPCAM, RNF26, PODXL2, ZNF784, DECR1, RNF208, TYRO3, NDUFAF8, DZIP1, GPSM1, AFAP1L1, VPS37D, LRP3, ADARB1, LCTL, RCBTB2, L1CAM, MTARC1, GPRC5C, GRIK4, IFITM2, CD163L1, PSD3, CHST15, APBA2, PCDHAC1, RCN3, KDM6B, HHIP, EPB41L4A, FAM20C, SLC6A6, UBE2S, PTPRQ, DNAJC22, TMCC3, KRT19, ALDH5A1, ZNF493, BBOF1, ZKSCAN1, LTN1, LRATD1, CST1, PRR4, VAT1L, YIF1B, FBXO32, KIAA1217, C5orf46, VPS4A, ARHGEF4, MMP1, GHDC, MAVS, JUP, PDE10A, VCAN, MEX3C, PCDHB8, AHNAK2, MPP1, F8A3, NFRKB, ZNF385B, FGD6, GJB2, DOCK11, UBP1, ACP7, PTGES, ABCA13, WNT7B, DNAH11, C2orf81, MKNK2, WWTR1, SULT1C2, ADAM8, CYGB, PLAAT1, MT1A, RGCC, BMPR1B, KRT86, MIA2, APOC1, BANK1, HYDIN, ARTN, RALGAPB, BASP1, THYN1, TANGO6, DOK3, ANGPTL2, RTN1, PARP14, DOK6, LONRF3, ZNF736, ARHGEF10L, EML1, TNFRSF21, NHSL3, LY6E, SDK1, TERT, ZBTB21, TSC22D1, GNAL, PCDHB2, RPP40, TMEM54, BHLHE41, SDF2, C1orf115, P4HA1, B4GALNT1, PCDHA7, ATP5ME, ARHGAP33, TBC1D30, DTYMK, ACVR2B, HUS1, GBP2, GINS2, SLC44A2, ITGAV, DNAAF11, PIH1D2, LSR, LY6K, CCDC102A, DUSP16, AKR1C3, WNT9A, TENM2, ONECUT2, TMEM42, RNF24, CPNE2, VEPH1, RPS6KA2, MT1X, CLU, SDSL, MARCHF3, SLC25A20, PPIAL4G, SORBS3, NEDD9, ACBD7, P3H4, MAL2, XYLB, SLC6A9, MINAR1, JAG2, SIX2, LAPTM5, SCNN1A, CAVIN1, IRX3, NBPF11, ERCC2, FUZ, FOXJ2, CMKLR2, ZNF462, CPOX, RNASE4, SLC2A12, IL17RA, SLAIN1, KCNAB2, TET1, DMKN, ZNF579, PDE4D, NICOL1, AARSD1, SAMD9L, TMEM255B, GPRC5B, ARL6IP4, CSAG1, IGDCC4, ZNF214, LRRC8B, ZMIZ1, NFKBIA, GADD45A, PAX8, GDF15, SLC12A4, LPCAT2, DOP1B, IL24, ANKRD18A, STON1, DBNDD1, TNRC6C, AASS, FBP1, LCP1, EBF4, ADGRE1, DDIT4, HSF2BP, FCGRT, CLMB, STK38L, SLC2A10, ACOX2, NRTN, ZNF292, SYBU, ICAM1, ERC2, ZNF717, CMC4, ALDOC, IL1B, KYAT1, LRCH2, MAGEC2, ACOT6, UPRT, NDNF, PHETA1, HS3ST1, CHM, PAFAH1B2, PEBP1, GAL, COL7A1, BACE2, APLP2, TOX2, SLITRK5, AP2S1, PDE9A, SLC25A45, GNAO1, PCDH1, ELF3, SUSD5, SORBS1, SLFN5, KBTBD8, PECAM1, ZNF813, PCDHA10, HDHD3, FIG4, SAMD9, CD99L2, KMT5A, RAPGEF3, PPP1R13B, IFITM1, CWF19L2, ZBTB33, NRBP2, CGGBP1, CST2, MAP4K5, SLC37A4, SPTBN2, SPANXD, TRAPPC4, RPL23, LTBP3, THAP9, SYT1, TAGLN, LRPAP1, UNC13B, HSD3B7, ARRDC3, PTPRU, NRK, CXXC1, ERCC1, FAHD2B, VPS35L, RAB30, SRPRA, MVB12B, TMEM123, APCDD1L, IGFBPL1, CFB, MXI1, CTSC, ETNK1, GRB7, ABTB2, F13A1, SCG5, SZT2, JARID2, CDK10, TMEM164, ZNF275, DNM1, NBL1, PADI4, CCDC91, CEP97, IL17RE, PARD6G, RHPN1, ZBED11, CLDN4, RNFT2, MTM1, HAGHL, PCDHA4, AMH, BCAT1, TRIM6, RPL27, LAMC2, FBLN7, PLEKHA5, PAK6, CST7, MTCP1, ZNF296, DPYSL3, SARS2, ZNF429, GALNT12, CENPM, EI24, CADM4, B3GNT5, DNER, STK26, CMTM8, ACAA2, PIEZO2, CST4, PRCP, RASSF2, DPM3, AKR1C1, VPS11, P4HA2, SDHD, APOBEC3C, IL32, DENND5B, GATA6, SIRAL1, ADAMTS9, ADAMTS7, MSLN, ANKRD6, RLF, ZNF658, SIGIRR, PIM1, PNKP, SLC40A1, RAD52, EREG, LMCD1, HYOU1, HSBP1L1, TMEM158, IL7R, ERBB2, CATSPERZ, SENP7, SIAE, CHRDL1, MAPK11, BCAM, MRC2, FUT4, PTGES3L-AARSD1, WNK3, IFIH1, ARHGAP42, MYH16, ADA, ENDOD1, KREMEN1, CARD16, C1RL, KLHL24, FAM43A, PEAR1, RAB36, TRIML2, HOXB9, VASH1, ACTA2, IL27RA, HR, GLIS3, DYM, SYNGR1, TENM1, ATP5F1D, QSOX1, RRAS, SNCAIP, ANKH, MUC1, INAFM1, BOC, KCND1, ABCB7, CLDN23, PDE4B, RNF182, ST6GALNAC2, BEX2, FOXJ3, DOK4, MBOAT2, FUT1, COL4A4, PCDH9, ICAM2, B3GALT5, RHBDF2, CDH3, NHS, LIMCH1, ZNF326, ADRB1, FSBP, MAP6D1, FJX1, TGFBI, ARHGEF3, TRIB2, SYTL3, DHRS1, NAMPT, CD8A, KIF16B, FHL1, CLSTN3, APOBEC3D, EGFL7, UQCC5, SAMD5, OAS3, PUS3, COCH, MTSS1, BBX, LRIG1, POU3F2, KIAA1755, LSM7, PSTPIP2, PRKACB, FBXO17, CARD11, RTP4, TMEM238, KLF8, RIMS1, ISG20, AGR2, THBS1, SLC16A1, MAP2, CCNA1, LIPG, OASL, TSPAN8, VEGFA, COL5A1, OAS2, MX2, SPTLC3, HLX, BNIP3L, CIAO2B, LMO2, GOLT1B, HLA-DRA, SHISAL1, EHD3, KCTD11, FABP5, MYL5, SNRPD2, ZDHHC1, ERC1, NLRX1, KCNMA1, IL12A, NUDT8, KLHL28, LAYN, OPRL1, TP73, PLXNA4, MED17, IL6, AMMECR1, EPHB3, FLOT2, LAMA1, SYT2, ULBP3, ID3, OAS1, JDP2, FRMPD4, DDIT4L, CASP4, PLEKHA2, STOM, TMEM160, RASSF8, CPEB4, ZMAT1, IGFBP4, ADAMTS17, EPS8L1, NAT14, NEK3, RAP1GAP, C3, JHY, FBXO44, STAT5B, TIMM8B, ALDH1L1, CARS2, SMAD7, GRB10, ANK1, BNIP3, B3GNT3, NIPSNAP3A, UPF3A, CLMP, ERVMER34-1, STING1, SLC12A7, ACTN4, ANKRD1, PDE8B, ZNF518B

Column: jci-135-188801-s178.xlsx-Figure_4B-Unnamed_0
Genes (1820): HLA-DMA, ZNF484, RPS6KA6, TNFSF10, DHCR7, IL27RA, JUNB, CST3, MAP7, LY75, ELAC1, KCNK6, FSCN1, SNCAIP, SCG5, SPTBN2, ARL2, WNT5A, SDR16C5, FHL1, JDP2, HHIP, KRT81, BBS1, EXD2, GDF1, CSF1, LHFPL4, MPPE1, ATG16L2, TRIM4, S1PR3, CHEK1, NRIP1, SORBS2, C19orf25, HLA-DMB, IL1RAPL1, TFEB, RORB, DOLK, CALB2, CST4, PLXNB3, IGFBP5, ISOC2, ZNF467, KLC2, PGF, L1CAM, VBP1, SCYL1, EGR1, PRKG2, COL7A1, NAAA, NUDT17, SLC40A1, H2BC12, RCN3, TRIL, TLCD5, NXPH4, SKA1, PCDH1, RAB15, FMO5, FOXP2, LOXL1, GSTM3, GDF15, OTUB1, SEMA3E, ARHGAP23, ZFPM2, SLC26A2, ACSF3, P2RY6, SOX21, HSD17B8, OAS3, GGT1, TRIM37, ZFPM1, RBKS, RAB38, FREM2, INAFM1, GATA2, HYDIN, SRPX, CYP24A1, VDR, ASPHD2, ANKLE1, TRAF1, ARRB1, GCLC, KLF8, PCSK4, AIM2, ARTN, H1-2, KBTBD3, PLAAT1, PPP1CA, SLC37A1, ISYNA1, CCDC85B, IGFLR1, SULT1C2, CAPN1, PEG10, PARP15, STK36, PANX1, HR, EFNB2, DUSP22, SPHK1, TCEAL8, ARL6, CPED1, STON1, ZNF446, NINJ1, LRRC37A2, TBXAS1, CELF6, ZNF554, GCHFR, TMEM218, PELI2, GDPD5, SORBS1, SLC43A2, TBC1D8B, TPGS1, CTIF, C20orf204, DGKQ, PINLYP, NLN, HEXIM2, GRPR, DNER, SNX13, PCDHA10, MYO1F, CYP27A1, PAPSS2, RNF112, MB, PCDHA12, EREG, ARMCX3, CEACAM1, RILP, CD96, PRSS23, TCAF2, KBTBD8, NAP1L3, TOX2, LY6K, TRMT44, SSH3, SEMA4G, SLC46A1, DDIT4L, PTS, EGFL7, OXTR, PHF14, ME3, STX1A, CFAP45, TUB, BPNT2, MAP3K5, ACTA2, TMCC2, ENDOD1, GCM1, NSMCE2, ADM, SHISA9, BKGD, CXCL1, ZNF165, PLEKHA8, DZANK1, NECAB3, SEMA3F, THEM4, LTBP1, ZNF649, PRRX1, TSC22D3, GGT7, APLP2, SAMD12, CYP2J2, NGFR, ST6GALNAC5, ARHGAP42, GINS4, APRT, ADARB1, DNAH11, ARHGAP40, ADGRF5, HDX, FHOD3, PLTP, MAMDC2, MEN1, CAVIN1, SACK1A, COX7B, PCDHA2, TNS4, HDHD2, CASP1, CISH, RTL6, PRRT3, MRNIP, UBE4A, RNASET2, RAP2C, HTR2C, PITPNM3, FADS2, DYNC1I1, SAC3D1, IER3IP1, QRICH2, NCDN, LPAR4, ITGB4, LSS, MDK, ZNF185, SLC25A51, NINJ2, GSE1, SH2D3A, PITPNM1, PHETA2, NRK, FAM117A, MAGI2, CYP39A1, UNC93B1, RAB1B, ANKH, CUL4B, APCDD1L, ZNF813, WT1, MVD, NOX5, NOTCH3, SPINT1, INHBB, SLC33A2, MUS81, CSAG1, ALKBH6, RASGRP3, SLAMF7, MED28, DUSP14, PABIR2, ICA1L, RAB36, DSC2, FAM120C, ADRB1, TAPT1, ABCG2, MATCAP2, STC1, KRT86, CCRL2, METRNL, TXNRD3, FAM174B, CCDC68, CA9, DCUN1D4, RPP40, FLRT3, CCDC163, MAP7D3, PAFAH1B2, CLCF1, PPP2R1B, PTPRQ, NPL, MAPK11, PLA2R1, SMOX, PLEKHG4, PIM1, APOL1, IRAK1BP1, ATP6V1E2, JAG2, FARP1, SC5D, NFATC1, PAPPA, MPP2, EGR3, LAMA3, FEZF1, SNRNP35, ARMCX4, CSGALNACT1, IFIH1, COL4A1, TRMT112, AR, SMAD9, ACYP1, AAMDC, ADAM12, TRABD2A, CCDC88C, CYFIP2, HDAC11, ETHE1, ZNF75D, SLC48A1, CLHC1, PRICKLE4, TMEM154, MTCL3, AIF1L, SECTM1, VPS16, ZMAT1, MT1A, IL6, COLGALT2, SLC25A24, STEEP1, SKIL, APBA1, CCDC82, IDUA, PCSK5, BCHE, S1PR5, MID2, KREMEN1, AGAP2, POLR1F, ADCY7, CROT, CEACAM19, NHSL3, PSMG4, THBS2, HS3ST3B1, ESAM, LRP5, PCDHA5, SLC16A12, CREB3L2, CACNA2D4, SYPL2, SNX10, SLC25A14, ADAMTS9, PLCD4, XAF1, ARFRP1, ZDHHC24, TCEAL9, C1RL, TSPAN8, ZNF641, KIF16B, EMD, SLC9A2, SCN9A, SLC26A4, JCAD, NME3, COL1A1, DOK4, UGDH, BANF1, LHX9, SH3BGRL, TCF4, PTP4A3, PCLO, FBRSL1, LBH, PGK1, NDOR1, NMB, DTNB, KALRN, CCDC3, PAX8, GINS2, APLP1, PCDHAC2, RAMP1, EEPD1, CFAP184, TMEM65, GNPDA2, PCDHA3, VAT1L, PCSK7, CLDN7, TMEM255B, RIBC2, FOXRED1, PIAS2, PRKCH, PNMA1, SHISA3, NUMBL, CASC3, EML1, FUT1, DISP2, GATA6, FSTL4, TMEM175, SLC7A6OS, CTSC, MBD1, IGFBP4, RNF26, ZNF658, CXADR, PCDHB5, GPRC5C, FNDC4, POLM, SHH, PROB1, FAM89B, PHLDB1, MMP1, EHBP1L1, HMGN5, TGFBR3L, IL13RA1, ADGRG6, TSPOAP1, C11orf71, CIITA, GPRC5B, LGR6, TMEM143, C11orf68, EHD3, STC2, GSTP1, MALT1, UNC13A, JUP, ICOSLG, SDF2, EED, RNF182, D2HGDH, GABBR2, SLC1A3, CHMP1A, VSTM1, FDXACB1, ZDHHC12, CREB5, BST1, OPLAH, EFEMP2, TSPYL5, GATD1, PCDHA4, AMH, FHDC1, TSC22D2, NIM1K, PHF6, CD177, SLC2A8, TRIB1, CBX3, LAMTOR1, DEPTOR, CYS1, WTIP, CYSTM1, ZNF429, ETV4, EPOR, RNF208, RTL5, CORO2B, ZSWIM5, WNT3, RNF43, ZNF513, FKBP2, FGFR4, TREX1, MSLN, ULBP1, HLA-B, PHACTR1, USP51, THYN1, VEGFA, EHF, PRTG, OTX1, FAM110B, HLA-DRB1, IFT46, ERBB2, COL4A4, GALNT12, DSP, KLF15, MINDY4, FOXO4, CD14, GSPT2, XKR9, SLC2A10, HLA-DRA, ZNF516, CDC42BPG, LONRF3, PLCG2, RBM41, ZNF493, RHOB, CDK20, PCDHA7, IQGAP2, C2orf68, NKAP, GALK1, HAS2, FRMPD4, IL18, NCAPD3, OPN3, POGLUT3, NUP210, LY6E, RGL3, SERPIND1, IL17RE, HYOU1, MPP7, VPS11, SLC25A27, FZD4, PLEKHG5, RARB, NRXN3, FBXO48, SAMD9L, ARID5A, SH3TC1, SCARA3, GRK4, PEAR1, BMP2, PSD3, NXT2, SRGAP3, PIH1D2, CARD19, MYH16, FSBP, CFAP58, FYRD1, IRX3, NDUFB9, TNXB, ALDH2, SPTLC2, CUL9, PLD5, DNAJB5, ADAMTS15, FAM167A, PBX1, LRRC14, P3H4, LRP3, RAB3A, DGAT1, PRKCG, RAP1GAP2, RNASEL, PSMD10, RSPH3, VWA1, TERF1, FCHSD2, ALKBH8, PPP2R2C, KLHL29, ID3, DHRS3, AKAP6, ARRDC3, RNF24, RPS3, MAGED2, B3GNT9, HDAC5, UPRT, ANKRD44, SMIM14, SLC26A11, MORF4L2, PTK2B, NDRG1, SRD5A3, NRG2, CEP295, EGLN3, UCP2, RGS9, PPM1E, TIMM8A, ANKFN1, STRADA, LRFN4, MED17, MTARC1, GPAA1, MFNG, CLIC2, SPOCK1, PAIP2B, GPRASP3, GPAT2, CWC15, KIFC2, TRIM16, SH3BGR, MAP3K14, CPT1A, MESP1, TIPE3, AMOTL1, CHRNB1, ZNRD2, PCDHA1, CTSA, SLC23A3, ITGB8, RNF128, MMP24, MAP3K7CL, CAB39, SH3GLB2, TSPYL4, DHRS11, OVCH2, GPR153, COX8A, PBLD, NREP, DZIP1, SLC22A3, KAZN, ZNF684, TMTC1, TMEM106A, PLXNA3, FAM149A, UTP14A, CDK15, OSBPL5, RAET1G, XIAP, SPRY4, GRN, IER3, GSDME, GPRASP2, SLC10A3, HES6, NNMT, SLC37A4, ZFP41, SYNJ2, LAPTM5, LRRC61, H2BC5, MAGEC2, TOX, BUD13, FDX1, SLC4A3, TMEM156, SCARF2, IFTAP, JRKL, EBF4, CCDC148, VPS26B, NPAS2, LSM5, CDH11, MNMIP1, GYG2, NRCAM, CPPED1, RAB39A, TUBB3, MYCT1, LDHD, FUNDC2, SLC9A9, MVB12B, RPL22L1, GJB2, CYP27C1, NEGR1, KDR, NUDT8, ALDH5A1, TP53I13, ZNHIT2, TRAPPC4, CCND2, AJM1, CORO1B, MAN1C1, MAP3K15, APBA2, MAP4K2, MRPL21, BEND4, SPIRE2, AGPAT2, SIGIRR, CPOX, SYT2, TNFRSF11B, HOMER3, MLKL, ABCD1, KCNN4, TMEM150A, DEF6, KMT5C, RTP4, AIFM1, POLA2, LAGE3, CXXC4, UAP1L1, ZNF74, SPAG4, LYZ, PPP1R14B, SNPH, TGFB1, FBXO27, PNPLA3, HES2, HIBADH, PCDH9, TRIML2, MYL5, KLF7, CCS, ALPP, CSPG5, HIP1, LYST, KLHL7, CACNG7, PARD6A, RPL10, PRCP, BCL9L, HLA-F, EPCAM, CATSPERT, SIK2, LRCH2, ATP5MG, CPS1, PCSK9, GSN, C2CD2L, COBLL1, IGFBP3, TMEM171, CSF3, ADM2, GLA, CYRIA, PDE2A, PCDH18, CORO1A, YIF1A, MYO5C, COL6A2, CH25H, RPL39L, CDKN1C, MICALL2, NUPR1, NUDT14, NUP42, THAP10, ATP9B, TIMP3, PTDSS1, PARD6B, TGFBR3, ADD2, RAB37, MUC1, TNS1, RHPN1, LMCD1, SPTLC3, PALM, PTGFRN, PTPRE, NBL1, ARHGAP28, RIMS3, SPEG, NLRX1, PMEPA1, OAS1, HCAR1, MSANTD2, STOM, APOC1, CCDC149, FAM81A, FBXO44, NSUN7, RAB9B, BIRC3, GALNS, TP73, LCORL, ZNG1F, KLHL36, ACOT1, UCN2, ZNF585B, PPP1R16A, DZIP1L, SARM1, ZNF783, TNFRSF1B, BACE2, UBALD2, ERVMER34-1, SIRAL1, TDRP, ENDOG, IL1B, AOX1, MYO5B, CD82, FAM76B, DAPK1, SETBP1, ONECUT2, AKAP5, OSR2, LANCL3, MTMR2, ZNF385B, MYEOV, ZNF114, OVGP1, CLN5, ZNF763, SUSD5, CYGB, FGFBP3, ANKEF1, TMEM25, FAM78B, KRT80, CYP26B1, TLCD1, MAPK13, BEX3, SSR4, CYCS, ATP6AP1, PTCH1, CMIP, OBSL1, MAVS, INO80B, SPATA2L, MAPRE3, PNRC1, C2orf81, MYRF, CPNE5, TCEAL4, CYP1A1, TESMIN, MEX3C, EGF, TTC21A, NAGLU, ADAP1, APOBEC3D, CT83, RAD9A, RBPJ, PFN2, PGRMC1, TEF, HSPA1A, INPP5J, ARRB2, DBP, TPD52L1, NRBP2, ATM, SEMA6D, DNAJC4, ANKZF1, ACOT6, CPM, NUP62CL, RTN4RL2, TRIM9, CRADD, ARHGEF6, ZCWPW1, GK, EI24, CTSV, GCLM, FAM228B, TMEM198, TMEM205, FOSL1, SLC2A12, SLITRK5, TRPT1, SACK1H, SCAND3, OASL, VPS51, NLRP2, INS-IGF2, COCH, CHORDC1, SPEF2, ZSWIM4, CLIC6, KBTBD11, DNAAF3, ULK2, ZBTB33, PCDHA9, LIMD2, GAS2L1, TRADD, ADAMTSL4, ATG4A, ARCN1, NPAT, EPHB3, POU2F2, TARBP1, HSPB1, IGFBPL1, C5orf63, VEGFB, COMTD1, DOK6, NKAPD1, SRPRA, KCNN2, OGFOD2, BCKDHA, TMEM134, GPC1, IGDCC4, DBNDD1, CEP97, CCDC159, TMEM238, STT3A, MACROD1, RELA, PLA2G4C, PCDHA8, PCDH20, SLC25A39, THEM6, PLB1, XPC, RTL3, CPQ, CXCL8, OPRL1, RNF215, NRGN, NSDHL, ITPR1, RAB30, IL7R, TOMM7, IER5L, TMEM182, IFT27, RCOR2, MTSS1, ATRX, VMA21, TM7SF2, SAMD10, LRRC15, TIMM8B, ST6GAL1, SLC2A6, MICOS10-NBL1, F8, MAMLD1, B4GALNT1, PYCARD, DAAM2, MXD4, DPP7, ETV1, NUMA1, SERINC2, RTL9, IGHMBP2, PCDHB4, VLDLR, PCDHAC1, SDR42E1, AGA, RASGRF1, CCDC191, TTC12, VPS35L, EML6, ALDH3A1, EHD1, SHANK2, OSGIN1, ANAPC15, GUCY1B1, NEU3, VGF, CDK5R2, COLQ, IQSEC2, TRIM59, DCAF8L2, EVL, AMDHD2, ADCK5, C8orf82, IRF7, CERS1, BMPR1B, KRABD1, ECHDC3, SHC4, CFB, APBB3, SLC12A7, TIGD5, MAL2, IGSF9, RNF214, SLC17A9, CCDC169-SOHLH2, CST2, FMR1, MITF, EPHA6, MROH8, CPE, FAHD2B, LPAR2, RPL9, MYOM2, ERCC6L, ARSA, RYBP, LMF1, ZNF415, TMEM38A, TRMT10B, C6orf141, LHX6, LMO7, SCML2, PECAM1, ACCS, C3orf18, PC, EXOSC6, CST1, TOGARAM2, HOMER2, FHIP1A, F11R, ANKRD18A, DRP2, PCDHB13, MMP2, GRK2, ARHGAP30, SHISA2, PLAT, C1R, LSR, OAF, KRT7, RPS25, METRN, SMAD2, SPA17, APLN, FAM3A, SPNS2, FCHO1, EXOC2, FAM20C, KYNU, ESRP2, AS3MT, LIPH, PTX3, TSKU, KLF5, PRR5L, DYM, HERPUD1, RGCC, TBX1, ARMCX2, PIK3IP1, ZNF846, ID1, RTN1, CLDN2, ZNF829, NECTIN1, HIC1, SPMIP4, DNAAF11, NOG, RNF113A, ZNF512B, LLGL2, PTGES, EMB, MEGF6, ZNF418, ARHGAP32, WDR19, GRK3, ICAM2, EPHA7, VMP1, CARF, HSF2BP, MKRN3, HID1, MOB3B, SRSF8, BEX2, RAC3, PCNX3, DUSP8, ANK1, AFF3, LITAF, CGGBP1, CATSPERZ, KCNQ3, TCEA3, CCND1, VSNL1, TCF7L1, MAP6D1, PORCN, STX11, PCDHB9, ARSG, KCNC4, KLF9, ZDHHC13, LAT2, PRSS16, TLCD4, NADSYN1, TRMT2B, SLC38A6, CCDC126, COL6A3, MOSPD1, CAVIN2, RADX, GALNT14, FN3K, GFPT2, AHR, SNAP91, CALHM3, CYP4V2, BRWD3, ERMAP, TUBB2A, MINAR1, ARHGEF12, PCOLCE, TOP6BL, CXCR4, CCNA1, CHST7, MBLAC1, CENATAC, ALG8, ACOT4, FBXO16, DKK1, SOCS2, DPM3, CCDC190, REXO2, HSPA1L, KAT5, AMT, MAEL, ACSL1, CLIC5, NKX3-1, MAGEE1, GSTA4, AQP1, ABCA1, PCDHA11, SPTBN5, CDCA7L, TMEM185A, CTSS, HTATSF1, GAREM1, NCF2, ZNF559-ZNF177, SHISAL1, GBP4, SPOCD1, PRDM8, TMEM86A, GIT1, SMAD7, ACAD8, COX19, STAC, CRACD, DUSP1, ZHX2, MPP4, KISS1, GLB1L2, BIRC2, STXBP2, TPM2, PCDHB16, ARMCX1, SRPX2, GFAP, DPP3, APOBEC3C, STON1-GTF2A1L, PRPS1, SPANXD, PDGFA, SIAE, GNAO1, PTGS1, NAA40, TTYH3, BAHCC1, CORO7, MGAT4A, TNNT1, SLC16A2, ARMH4, UBE2A, TSPAN13, RIMKLA, MAGEA12, PABIR3, SYNC, ESR2, FOXF2, PGGHG, APOBEC3F, SCUBE3, AKR1C3, MSANTD4, PCDHA6, GFRA1, ANO7, ANKRD1, CLDN1, SARDH, MAGEH1, PRR16, PCDH10, AMMECR1, TTPA, KRT19, FAM13C, VASH1, H2AC6, KMT5A, FUZ, SALL2, ZFHX2, GLYCTK, PTGR1, FCGRT, PDGFB, ADGRE1, C18orf32, PTRH2, COL18A1, CARD16, ARID3A, ACP7, ARL13B, DAGLB, TRIM7, CMKLR1, IMPA2, MISP, CYP2S1, ZFPL1, MAN2B2, MID1IP1, C5orf46, CYTH4, ID4, AGR2, SMCO4, NKX3-2, PDLIM3, PLLP, BPGM, NEK8, GAB2, APC2, BAIAP3, SLC49A3, DMKN, NGF, FAM50A, PLEKHH1, COL5A1, MRC2, NUP188, SLC16A3, ARMCX6, SLC25A20, FUT4, ARL4A, TFAP2E, PRRG4, ISG20, CEP57, TCIRG1, SH3YL1, MST1R, TRIB3, KCTD16, VSIG10L, ADGRL2, CDA, SIX5, MAP3K10, SYT12, CCNB3, ACSL4, TCP11L2, STAG2, HVCN1, RNF169, ENPP1, FAM222B, SLCO4C1, FZD3, ANKRD13D, LRRC75A, ZNF214, EMC10, BACH2, ZNF275, CA12, SWI5, BMAL1, BRSK1, NFRKB, NQO1, ARHGAP45, FST, HOXC6, EXD3, ROBO4, PHLDA3, PRRT1, LRRC8C, RAC2, GLG1, ATP8B3, SIX2, TNC, CALCOCO2, ASAP1, TFAP2C, NIPAL2, CA11, ASIC1, MATN2, CDK10, IGF2, TCTN1, CHM, ADGRL3, ZNF202, FSTL3, IKBKG, CHAC1, CLMB, RPL39, DCUN1D5, TAGLN, HLA-DPA1, RMDN2, LRRN1, TMEM8B, DLAT, UBL4A, TLCD3A, GHDC, PCMTD1, PDE11A, H2AX, CKB, B3GNT7, OSBP2, TFPI2, IDH2, LRTOMT, CAPN5, SLC1A1, CTSL, YAP1, RAD51C, ADGRG2, RB1CC1, ZNF273, SYNE3, SERPINH1, TONSL, C17orf58, RNF180, GABBR1, ZDHHC9, PARM1, KCNAB3, SORL1, LAMA1, MAGEC1, CACFD1, LAMA4, PLXNA4, CDYL2, ALDOC, HOXB3, NUDT22, MTM1, STMN3, CADPS2, CDH3, CBL, SHARPIN, SLC27A5, GPR155, ZC4H2, GPR17, RAP2B, APOOL, RPS6KA4, TYMP, TRPM4, EIF4E3, STK26, CSPG4, TMOD2, ACAT1, CD22, PIEZO2, STAT5B, KIF7, ARHGAP27, DNAJC22, PCDHB10, HAUS5, RPL36A-HNRNPH2, ZFAND2A, ATOSB, TLR2, FMO4, STK17A, GNAL, C9orf72, PLEKHN1, FZD1, GPER1, PSD4, RDX, CHST2, CSF1R, MX1, NOL3, CEBPB, CASP4, RAPGEF3, NLRP3, SDHD, ST3GAL1, ACADS, SNED1, ABI3BP, GGT5, KLHL24, TESK2, CETN2, CDK2AP2, PLCXD2, SLC4A8, KIAA0408, TFF2, C11orf24, HSPA12A, SEMA6C, SLC26A6, TIRAP, RAPGEFL1, PLPP5, XDH, TMC6, CCDC80, FBXO32, PROX1, SLC12A4, GABRE, ITGB3, PDLIM2, DLG3, FNDC10, ADAMTS1, MALL, ZNF497, KLF17, EVI2A, HNRNPH2, DAPK2, DENND2A, PLBD1, DAW1, PDGFD, PLEKHJ1, ARAP1, CDK18, ZC2HC1C, PPARGC1A, ZNF572, SPTB, LRRC2, LONRF2, NEK3, LRRC34, BACE1, TANGO6, ANKRD6, NANOS1, C1QL1, ZNF425, TBC1D10A, TATDN1, NHERF1, PCED1A, IPO13, MYEF2, DPAGT1, MCTS1, PLXDC2, STAT5A, CNKSR2, FBLIM1, ENG, DMBT1, SLC1A4, MMP16, TMC8, ARHGEF26, RSAD2, USP28, PDE9A, NES, IDH3G, SMAD4, GALNT16, CYBA, ALDH1L1, GLCCI1, FILIP1L, DHRS2, IFITM1, ZNF449, ANGPTL2, GALNT18, SCIN, ZNF358, MOK, SIPA1, C1QTNF6, PSKH1, ALG9, NEMP2, CSTF2, CHRDL1, HMBS, VEPH1, RPUSD4, DYNC2H1, G6PD, XK, OBSCN, RNASEH2C, CDKL1, NGEF, GREB1L, DAB2IP, SLC6A6, C21orf91, NDNF, SNX19, KHDC1, GFOD2, SMTN, PACS1, LYPD1, SIDT1, CDK5, ATP13A2, ANO2, SELENBP1, ZNF519, PDE1C, PRDM1, RRAD, EYA4, ARVCF, BCORL1, ARHGEF10L, SERPINB7, SPCS2, VIPR1, TRANK1, ACTG2, CLMN, MARVELD2, NAPRT, PICK1, PCBD1, ANKRD13B, ARMCX5-GPRASP2, PCDHB2, LAMP2, PCDHB12, NEO1, TCEAL1, ZIC2, CDH18, SLC7A11, RELT, CDT1, MYLK, ELFN2, TBC1D19, TCF7, RSKR, ALG13, EPS8L1, COL4A5, NLGN3, CYB561, MFAP2, BMP8B, BLOC1S3, ENTPD3, ZNF391, NMNAT2, SCARF1, USP46, CD40, DMTN, RPL13, APOBEC3G, PLPPR2, FRMD3, SIDT2, SAMD5, ADTRP, PGCKA1, PSG4, C6orf132, FSIP2, SYBU, MRAS, GOLGA7B, NWD1, PUS3, SLC27A1, TMEM106B, ABTB2, USP43, PIEZO1, RCAN2, SOX12, FAS, GAMT, G6PC3, SLC25A5, PRX, LIAS, PRSS27, SPDEF, HIVEP3, HSPA6, ST3GAL6, RIPOR1, KCNMB4, MX2, CLU, MPZL2, FGF11, KCNH1, PRICKLE3, NR4A1, SEPSECS, NMU, IGSF3, TRPC1, CXXC1, FRMD8, LNX1, CD24, BTBD3, ABHD14B, TERT, TMEM123, GUCA1B, ST3GAL4, OAS2, ACOX2, RPS6KA2, FBLN7, PCDHA13, GPSM1, EYA1, MDGA1, IFI35, STON2, INTS6L, PIERCE1, ZNF177, CD74, SSPN, ARMCX5, TM4SF19, ZNF57, SIK3, SOD3, IFI44, CDC42EP2, AARD, CEP164, ANKRD29, GSTT2, PAX9

Column: jci-135-188801-s178.xlsx-Figure_5A-mRNA_levels; jci-135-188801-s178.xlsx-Figure_5B-mRNA_levels; jci-135-188801-s178.xlsx-Figure_5C-mRNA_levels; jci-135-188801-s178.xlsx-Figure_5F-mRNA_levels
Genes (5): RNF43, HLA-DPB1, CIITA, HLA-DRA, HLA-DMB

Column: jci-135-188801-s178.xlsx-Figure_9K-Unnamed_0; jci-135-188801-s178.xlsx-Figure_9L-Unnamed_0
Genes (14): HLA-DQA2, HLA-DRA, HLA-DQB2, HLA-DPB1, HLA-DMB, CIITA, HLA-DQA1, HLA-DRB1, HLA-DRB5, HLA-DQB1, HLA-DPA1, HLA-DOB, HLA-DMA, HLA-DOA
